Gene lists read by software from the paper's tables and supplementary files (Rummagene). Names were converted to human gene symbols, whatever the organism studied; row order is not kept.

Genes (6): C4A CD40LG CD4 C3 CD79A CD8A
Column: main.nxml--Unnamed_0
Caption: **Table 2**  Serologic detection evaluation of serum lymphocyte levels and immunoglobulin levels in OLP and control groupsControlCD3CD4CD8CD4/CD8IGGIGAIGMIGEC3C4

Paper: PMC9201528
